Source: Rummagene, which extracts columns of genes from supplementary tables. Genes are given as human symbols even where the study used another organism, and not in the table's order.

Genes (10): COL11A2, GRM8, IGF2BP3, KCNH4, MNMIP1, MUC16, POTEF, SH2D7, SLC22A14, TREML1
Column: 10120_2022_1353_MOESM8_ESM.xlsx-Table_S8-Table_S8_Specifically_up-regulated_genes_in_GLP
Caption: Supplementary file8 (XLSX 9 KB)

Genes (1078): A2M, AARD, AARS2, AATF, ABCA1, ABCA10, ABCA13, ABCB5, ABCC6, ABL2, ACKR3, ACLY, ACSBG1, ACSL1, ACSM1, ACSM3, ACTC1, ACTN2, ACVR2A, ADAM23, ADAM29, ADAMTS1, ADAMTS10, ADAMTS12, ADAMTS17, ADAMTS3, ADARB1, ADARB2, ADCK2, ADCK5, ADCY8, ADGB, ADGRA2, ADGRB3, ADGRF5, ADGRG1, ADGRL3, ADSL, AEBP1, AFTPH, AGO1, AGO2, AGXT2, AHCYL1, AHNAK2, AIM2, AKAP12, AKAP9, ALAS2, ALB, ALDH16A1, ALG1L2, ALMS1, AMER2, AMOT, AMPH, ANAPC1, ANK3, ANKK1, ANKRD31, ANKRD34C, ANKRD36C, ANO2, ANTXR1, ANTXR2, AOAH, AOX1, AP3B2, APBA1, APC, APCDD1L, APPL1, ARFGAP2, ARHGAP24, ARHGAP44, ARHGAP6, ARHGEF37, ARHGEF4, ARID2, ARIH1, ARMC5, ARRDC4, ASCL1, ASH1L, ASIC5, ATF7IP, ATP10A, ATP13A4, ATP2B2, ATP2C1, ATP6V0E2, ATP6V1H, ATP7A, AUTS2, B3GALT1, B4GALNT4, B4GALT7, BAGE3, BBS9, BCDIN3D, BCLAF1, BCOR, BCORL1, BET1, BFSP1, BHLHE22, BLK, BORA, BRD9, BRS3, BSN, BTBD7, BTNL8, C12orf42, C15orf40, C1orf94, C2orf78, C6orf118, C7, C8A, CABP5, CACNA1A, CACNA1B, CACNA1G, CACNA1I, CACNA1S, CACNA2D4, CACNB4, CACNG2, CACNG3, CADM4, CALCOCO1, CALCRL, CAMSAP1, CANT1, CASKIN2, CASP4, CASP8AP2, CATSPER4, CBL, CCDC177, CCDC185, CCDC3, CCDC88A, CCDC88C, CCKBR, CD109, CD163L1, CD22, CD276, CD2BP2, CDC25B, CDC27, CDH1, CDH12, CDH13, CDH8, CDHR2, CDHR4, CDK4, CDK5RAP2, CDKL5, CDO1, CDX4, CEL, CELF6, CENPB, CEP170B, CERK, CES3, CFAP100, CFAP107, CFHR3, CGNL1, CHD4, CHPF2, CHRM2, CHRM3, CHST1, CHST2, CHSY3, CIART, CIC, CIROP, CLASP1, CLDN10, CLDN19, CLIP2, CNGB1, CNGB3, CNTN3, CNTNAP3, CNTNAP4, COBL, COL11A1, COL12A1, COL14A1, COL18A1, COL1A2, COL24A1, COL25A1, COL4A2, COL5A1, COL6A2, COL6A3, COL6A5, COL8A1, COLEC11, CORO7, CPB1, CPEB2, CPQ, CPSF1, CPXM1, CRACDL, CRAT, CRCP, CRELD2, CRISPLD1, CRMP1, CSH2, CSHL1, CSMD1, CSMD3, CSN1S1, CSRNP1, CSTB, CT45A10, CT47B1, CTTNBP2NL, CXCR3, CXXC1, CYP1B1, CYP24A1, CYP2R1, CYP7B1, DAB2IP, DACT3, DBX1, DCAF12L2, DCAF4L1, DCDC1, DCHS1, DCHS2, DCTN1, DCTN6, DCX, DDHD1, DDX18, DDX60, DEF8, DENND1B, DET1, DHH, DHRS2, DHX37, DKC1, DLGAP2, DMWD, DNAH14, DNAH5, DNAH7, DNAI1, DNAI3, DNAJC1, DNAJC16, DND1, DNMBP, DNMT3A, DNTTIP1, DOCK7, DPP6, DPYSL4, DRAXIN, DSCAM, DSCAML1, DSG2, DSP, DUSP4, DYNC1H1, DYRK4, DZIP1, DZIP3, EBPL, EDEM3, EDIL3, EFHB, EFR3A, EGR1, EGR4, EHBP1, EIF2A, EIF3H, EIF4G2, EIPR1, ELFN1, ENOX1, ENPP2, ENPP6, EPDR1, EPHA3, EPHA7, EPX, ERBB4, ERN1, ERV3-1-ZNF117, ESRRA, ESYT3, EVA1A, EVI2B, F13A1, F13B, FABP7, FADS2, FAHD2B, FAM117A, FAM47A, FANCB, FANCD2, FANCE, FARS2, FASN, FAT1, FAT2, FAT3, FAT4, FBLN2, FCRL5, FDPS, FER, FFAR3, FGA, FGD2, FGF16, FHOD1, FIRRM, FKBP3, FLG, FLG2, FLNA, FLRT2, FLT4, FLYWCH1, FNDC1, FNDC3A, FOLH1, FOXA2, FPR1, FRAS1, FREM1, FRMD4B, FRMPD1, FSD1, FSHB, FSHR, FSIP2, FSTL5, FTMT, FUT3, FYCO1, FZD1, FZD10, GAB3, GABRA1, GABRD, GABRG2, GABRR2, GALC, GAREM1, GAS7, GHSR, GIGYF2, GLE1, GLI3, GNLY, GNPTAB, GOLGA4, GOLGA6L10, GOLGA6L2, GP5, GPALPP1, GPATCH8, GPR153, GPR158, GPR179, GPR183, GPS2, GREB1, GREB1L, GRID2, GRID2IP, GRIK3, GRM1, GRM3, GRM5, GRM7, GRN, GTF3C1, GTSE1, H3C8, HACE1, HADHA, HARS2, HCRTR2, HDAC9, HDX, HEATR1, HECTD2, HECTD4, HELT, HFM1, HINFP, HIP1, HIVEP1, HK3, HMCN1, HMGN5, HOXA3, HPCA, HPD, HRNR, HS3ST6, HSD17B12, HSF5, IBSP, ICAM1, IDS, IFFO1, IFT88, IGFN1, IGHMBP2, IGLL1, IKZF1, IKZF3, IL12B, IL21R, INA, ING1, INHA, INHBA, IP6K3, IPO5, IQSEC3, IQUB, IRAG2, IRF2BP2, IRS1, IRS2, ITGA10, ITGA8, ITK, ITPRID1, ITSN1, JMJD1C, JMY, JPH3, JRKL, KBTBD2, KCNA4, KCNAB2, KCNB2, KCNC3, KCNF1, KCNJ3, KCNJ5, KCNK9, KCNN3, KCNT2, KIAA1614, KIF13B, KIF2B, KIF4A, KIF7, KIR2DL4, KL, KLHL23, KLHL27, KLHL33, KLK10, KMT2C, KNTC1, KPTN, KRT3, KRT5, KRT74, KRTAP24-1, KRTDAP, LCMT2, LEKR1, LGALS2, LILRA5, LIPC, LMNTD1, LPA, LPCAT3, LPIN3, LRBA, LRCH4, LRP10, LRP1B, LRP3, LRP4, LRPPRC, LRRC14B, LRRC3, LRRC4, LRRC52, LRRC63, LRRD1, LRRK2, LRTM3, LSAMP, LVRN, MAGEB5, MAGI2, MAK, MALRD1, MAMDC4, MAMLD1, MAN2B2, MAP1B, MAP1LC3B, MAP2, MAP3K15, MAP3K2, MAPKAPK5, MARCHF4, MARK1, MAZ, MBTPS2, MCF2, MCM3, MCMDC2, MED1, MED12L, MEF2C, MEFV, MEGF6, MEN1, METTL16, METTL22, MFSD2A, MGAT4C, MID2, MLLT3, MMEL1, MMP16, MMP20, MN1, MOB3C, MON1B, MRPL14, MRPL37, MSH3, MSN, MSR1, MSX1, MTAP, MTCH2, MTMR1, MTNR1B, MUC12, MUC16, MUC20, MUC3A, MUC4, MUC6, MYB, MYCBPAP, MYEF2, MYH13, MYH2, MYH7B, MYH9, MYL4, MYLIP, MYLK, MYO15A, MYO1A, MYO1E, MYO1F, MYO9A, MYO9B, MYOD1, NAA10, NAALAD2, NANOS1, NAV3, NBPF20, NCAM1, NCOA1, NCOR1, NCOR2, NEB, NEIL2, NELL1, NEUROD2, NFATC2IP, NFIC, NKAPD1, NKPD1, NLRP3, NLRP4, NLRP7, NLRP8, NME8, NOC2L, NOTCH3, NOX4, NPS, NPTX2, NPY2R, NR2C1, NRXN1, NRXN3, NSD2, NT5E, NTHL1, NUDT12, NXPH1, NYAP1, NYAP2, OBI1, OBSCN, OCA2, OCSTAMP, OIT3, OLFM3, OR10H2, OR10H3, OR10K1, OR10R2, OR10T2, OR14A2, OR2L2, OR2T8, OR4C13, OR4C16, OR4N2, OR51T1, OR56A4, OR5T1, OR5W2, OR6M1, OR8K1, OSBPL10, OSBPL3, OSBPL5, OTUB1, OTUD6B, OVOL3, P2RX3, P2RY11, P2RY4, PALM, PALM2AKAP2, PANK2, PANX2, PAPPA, PAQR9, PASK, PBLD, PCBP1, PCDH10, PCDH19, PCDH8, PCDHA13, PCDHGA2, PCDHGA5, PCDHGA9, PCNT, PCNX3, PCOLCE, PCSK2, PDE10A, PDE3A, PDE4DIP, PDE8B, PDHA2, PDLIM2, PDPN, PDZD4, PDZD7, PDZRN4, PEG3, PEX1, PFKFB2, PGA5, PGR, PHACTR3, PHF12, PHKA2, PHKG1, PHLPP1, PHRF1, PIGR, PIK3C2B, PIK3CA, PKD1L1, PKHD1L1, PLA2G6, PLCH2, PLEC, PLEKHA1, PLEKHH3, PLEKHM2, PLG, PLK3, PLPPR2, PLPPR4, PLXNA2, PLXNB1, PNPLA8, POLA1, POLD1, POLR2B, POLR2J3, POM121L12, POSTN, POTEH, POTEM, POU3F3, PPARGC1B, PPFIA3, PPM1B, PPP1R3A, PPP4R3A, PPP4R4, PRAM1, PRAME, PRB1, PRDM16, PRDM9, PREX2, PRF1, PRG2, PRKCB, PRKG1, PRKG2, PRMT1, PRR16, PRR23B, PRRC1, PSG3, PSG4, PSG7, PSMB7, PSMC3, PSMD7, PSTK, PTCH1, PTPN14, PTPN7, PTPRS, PWWP2B, PXDN, PXDNL, PYGL, QKI, QRSL1, RAB43, RABGGTB, RAD51AP2, RAD54L2, RALGPS1, RALY, RAPGEFL1, RASA1, RASEF, RBBP9, RBFOX1, RBM47, RCOR3, RET, RFTN1, RFX4, RGMA, RGS13, RGS6, RGSL1, RHAG, RHEBL1, RIC8A, RIF1, RIMS2, RMC1, RNASE10, RNF122, RNF183, RNF213, RNF217, RNF32, RNF6, RNPEPL1, RO60, RPAP1, RPL6, RPRD2, RSPH6A, RTL9, RUBCNL, RUSC1, RYR2, SAG, SALL1, SAMD3, SAMD9, SAP130, SART3, SATB2, SBSN, SCHIP1, SCLT1, SCN10A, SCN11A, SCUBE3, SDK1, SEMA3D, SEMA3E, SEMG1, SERPINI1, SETBP1, SEZ6L, SFMBT1, SFRP1, SGIP1, SHANK2, SHISA6, SHMT1, SHROOM4, SIGLEC14, SIPA1L2, SIRPB1, SLC16A7, SLC17A4, SLC18A3, SLC22A10, SLC22A4, SLC25A5, SLC26A4, SLC35A1, SLC35F1, SLC35G4, SLC36A1, SLC37A2, SLC38A8, SLC39A10, SLC41A2, SLC43A2, SLC4A1, SLC4A3, SLC5A11, SLC5A2, SLC60A1, SLC6A18, SLC7A9, SLC8A3, SLC9A5, SLC9A9, SLC9C2, SLCO1B1, SLCO4C1, SLFN11, SLIT2, SLITRK1, SLITRK3, SLTM, SMPDL3A, SND1, SNRNP200, SNX29, SOCS2, SOHLH2, SORCS1, SORCS3, SPAG16, SPAG8, SPANXN1, SPATA18, SPATA31C2, SPO11, SPTA1, SREK1, SRPX, SSC5D, SSTR4, ST13, ST3GAL3, ST7L, STARD9, STAT6, STK24, STKLD1, STS, STX11, STXBP2, SUCLG2, SUGCT, SUN1, SUPT20H, SVEP1, SVIL, SYBU, SYK, SYNC, SYNE2, SYNPO2L, TADA2A, TAF6L, TAGAP, TANC2, TAS2R19, TBC1D17, TBC1D26, TCAP, TCF3, TCN1, TELO2, TENM3, TERF2, TERT, TET1, TEX11, TEX26, TFAP2D, TFDP3, TFPI2, TGFBR3, TGM6, THAP4, THRB, THSD4, TLE1, TLK1, TLR10, TLR7, TMC8, TMEM132B, TMEM132D, TMEM163, TMEM175, TMEM50A, TMEM63C, TMPRSS12, TMPRSS15, TMPRSS3, TNFRSF13B, TNK2, TNPO3, TNR, TNRC18, TNRC6A, TNS4, TOGARAM2, TOPAZ1, TOR1AIP1, TP53, TPH2, TPI1, TPSG1, TPTE, TRHDE, TRHR, TRIM3, TRIM49, TRIM51, TRIM64, TRIM67, TRIML1, TRO, TRPA1, TRPC7, TRPM1, TRPS1, TSNARE1, TSPAN11, TSPAN32, TSPYL5, TSSK1B, TTC28, TTC6, TTLL4, TTN, TUBB8, TUBGCP3, TXLNB, TXNDC5, UBR2, UGT1A1, ULK1, UNC13A, UNC80, USH2A, USP15, USP19, USP24, USP3, USP54, UTP6, UTRN, VANGL2, VAT1L, VAV1, VCX, VGLL1, VIPAS39, VLDLR, VNN1, VPS13D, VPS39, VPS53, VWA5A, VWC2L, WARS2, WASHC1, WASHC2C, WDR35, WDR49, WDR6, WDR72, WDR81, WNK4, WNT1, WNT5B, XKR4, XKR6, XPNPEP2, ZBTB1, ZBTB18, ZBTB20, ZBTB47, ZC3H7B, ZC3HAV1, ZDHHC22, ZFHX3, ZFP28, ZFYVE28, ZIC2, ZNF205, ZNF208, ZNF282, ZNF286A, ZNF334, ZNF350, ZNF365, ZNF391, ZNF415, ZNF454, ZNF521, ZNF575, ZNF577, ZNF587, ZNF599, ZNF605, ZNF610, ZNF626, ZNF648, ZNF654, ZNF676, ZNF696, ZNF721, ZNF74, ZNF75D, ZNF76, ZNF768, ZNF804A, ZNF804B, ZNF81, ZNF814, ZNF831, ZNF835, ZNF862, ZNF99, ZP4, ZSCAN1, ZSCAN32, ZSCAN4, ZUP1
Column: 10120_2022_1353_MOESM5_ESM.xlsx-Table_S5-Table_S5_Mutaion_information_of_all_WES_samples
Caption: Supplementary file5 (XLSX 110 KB)

Paper: PMC9950178
